Paper: PMC10041313
Gene lists read by software from the paper's tables and supplementary files (Rummagene). Names were converted to human gene symbols, whatever the organism studied; row order is not kept.

Column: JFMPC-11-7015.nxml--Unnamed_0
Caption: each of the 26 attitude statements towards biostatistics among the participating family medicine trainees. **Table 4**  Knowledge about biostatistics items and the responses of family medicine traineesnC1C2C3C4C5C6C7C8C9C10C11C12C13C14C15
Genes (10): C12orf57 C2 C3 C4A C5 C6 C7 C9 PLAC8 SUPT20H
